Paper: PMC7876141 (part 1 of 3)
Source: Rummagene, which extracts columns of genes from supplementary tables. Genes are given as human symbols even where the study used another organism, and not in the table's order.

Column: 41467_2021_21081_MOESM8_ESM.xlsx-SNVs-indels-Hugo_Symbol; 41467_2021_21081_MOESM8_ESM.xlsx-SNVs-indels-Gene; 41467_2021_21081_MOESM8_ESM.xlsx-SNVs-indels-SYMBOL; 41467_2021_21081_MOESM8_ESM.xlsx-SNVs-indels-HGNC_ID
Caption: 1 Mb region, SNV or indel, and deep deletion or high-level amplification (Supplementary Data **5**)  Supplementary Data 5
Genes (93): CDK4, MET, FGFR1, SMARCD1, EZH2, CCND1, KRAS, PBRM1, KIT, ERBB2, RB1, BAP1, CREBBP, EZH1, SMARCD2, PIK3R1, ACTB, SMARCC2, ACTL6B, PIK3CA, KAT2A, BCL6, APC, E2F2, BCL11A, NF2, DPF2, SMARCB1, SAV1, BRD9, ARID1B, FBXW7, KMT2A, KDM4B, NF1, IDH2, CTNNB1, NCOR1, KDM6B, SIRT1, ERBB3, KDM5B, BRD7, KMT2B, DPF1, DPF3, E2F3, EGFR, CDKN2A, TSC1, KDM5A, FGFR4, TSC2, KDM4A, MTOR, TP53, PHF10, EP300, NFE2L2, WWC1, VHL, ATM, KDM1B, BCL11B, BRAF, KAT2B, STK11, SMARCA4, NSD1, SMARCD3, KMT2E, KDM1A, EHMT1, KMT2C, SRCAP, ARID1A, FGFR2, SETD2, FGFR3, SMARCE1, AXIN1, ERBB4, IDH1, KEAP1, AKT3, SMARCA2, CUL3, EHMT2, KDM6A, KMT2D, PTEN, AKT1, CDKN1A

Column: 41467_2021_21081_MOESM8_ESM.xlsx-Histone_H3_mutations-flanking_bps
Caption: 1 Mb region, SNV or indel, and deep deletion or high-level amplification (Supplementary Data **5**)  Supplementary Data 5
Genes (5): MPG, FBN2, GUCY2C, DOCK11, GGCT

Column: 41467_2021_21081_MOESM5_ESM.xlsx-top_genes_fdr10_CBTTC_1MB-Unnamed_0
Caption: either downstream or upstream of genes and breakpoints occurring in the gene body (Fig. **2**)  Supplementary Data 2
Genes (361): OR52E6, SAG, SCN5A, ZNF461, CCDC28B, DCTN2, ALKBH7, ERAS, HEPACAM, TMX1, NOP56, B4GALNT3, GJA8, PLCB3, ASB12, OR10P1, GRK4, NUP153, SUN5, OR10A7, TRPM5, BOLL, TRAPPC9, SYAP1, ABHD13, PMM2, UNC45B, PHF20L1, GRXCR1, PRODH, NINJ2, IDI2, ACBD4, BRD4, TBXT, BLZF1, MLLT3, OR4D9, SCUBE2, PITRM1, FOXR2, OR4A16, DTX3, H2AZ1, KIAA1549, IL18R1, SLC26A7, POU4F2, ATXN7L3B, TERT, SNX5, TMPRSS12, IGLL5, NAT10, ZNF420, CSTF2T, GFI1B, ARTN, LHFPL7, HEXIM1, GCC1, LRRC45, PACRG, SLC22A14, TRIM55, KLHL9, PIP4K2C, PLAG1, NUDT22, AHSP, SEC61G, LRRC70, MYC, PCDHGB7, SOX3, CRACR2A, LKAAEAR1, RCOR2, UGT1A8, ADCK2, OSGIN1, RAG1, SPO11, IRS2, H1-0, MYB, CT47A12, SLC37A3, LRRC49, RAG2, MET, POLR2K, FGF6, NOL7, ZSWIM2, EGFR, ATAD5, TMA16, OR2T12, SLC6A19, ZFP42, QSER1, SKIC3, ADRB1, SSUH2, CYRIA, CDC5L, SLC67A2, CACTIN, LTO1, MPHOSPH6, OR6C74, CLPP, HPRT1, TIPE3, CSH1, TRHR, LRRC37A, ATP6V0A4, OR5M1, TYW2, SLC6A18, TAF1L, CD200R1, ROS1, BIRC7, HBS1L, OR4C16, CPSF6, ASAP3, API5, ZBTB8A, HNRNPH2, GPX6, SPA17, NPIPB15, PDCD5, UGT1A1, RBMXL2, DNAJC7, RAD51AP2, ACOXL, KIF5A, FOXR1, GARIN5A, SLC35A2, HYAL4, ZNF572, PYGM, BFSP2, CYLC1, TEX36, NF1, GNG3, PRDM12, MYCN, RTN3, NRTN, AMTN, TARS3, OR13F1, FEM1C, DDIAS, KRTAP19-1, LAX1, DRG2, AGAP2, PGM1, DAP3, MAGEC2, CASP5, PLSCR4, ZC3HAV1, BCOR, LIG4, SLC22A7, OR10A2, TM4SF20, H3C14, AADACL3, SPAM1, CAMSAP1, NT5DC4, MARCHF9, PATE4, PPP1R14B, NBAS, DDX1, GTF3C2, FBXO47, KAT5, ZCWPW2, IZUMO3, ACSM5, MAGEH1, UGT1A7, RHOXF2B, CCER1, MAD2L1BP, ZDHHC16, KCTD1, ARMCX6, OR6X1, MAGEB6, TKT, OR5H6, ARFIP2, MARS1, NSMCE2, CMAS, PSMD4, PPIH, TMEM114, MUC19, RNPS1, TBX10, RHBDD1, OR6C1, PIWIL2, SLCO5A1, BANF1, TMEM200B, GTF3C4, NUDT8, PARPBP, OVOL2, RNASEH2A, ATP8B2, DEFB125, THAP6, CYLC2, ZPBP, CDKN2A, CNIH2, KRTAP25-1, GLT6D1, SLC25A22, TRAPPC2, NTHL1, MAGEE2, SYT8, AMER1, KIDINS220, ZNF182, DMRTA1, NDUFA9, RTKN, TAPBPL, TMSB15B, OR1G1, ZNF567, OR5H15, OR4C6, TCP11, CFAP206, CER1, ERCC6L, MUC17, BEND2, ASXL1, ASNS, HIPK2, ADAD1, DNAI7, RAD21L1, TAF4B, OR4C45, OR14C36, GEN1, MAP3K11, MIXL1, OR56A3, RASGRP2, ACO1, ENO1, RELA, ARHGAP18, RNF224, OR8D2, PSMD14, KLHL38, EXOC8, ZKSCAN7, ACTRT1, OR5T2, PRDM6, TSPAN31, TMEM63B, FBXO43, OR13C8, ARIH2, SMC6, TMEM143, LRRC69, GPR101, KRTAP13-1, CDK4, PRCD, POLR1E, RFC3, HOPX, OR51E1, ZC3HAV1L, NDUFB9, TRIM77, LDHB, QRFP, OR5K4, MTMR8, AP5B1, TRERF1, PRDX5, OR6F1, WT1, TRIM24, MOGAT2, THEM6, ABCD3, OR1D5, UBAP2L, RTL1, CXCL10, AMELX, TARS2, USP29, HACE1, KRTAP13-2, KRAS, H2BC18, DSG4, RNASEH2C, SLC7A4, EFNA2, OR11H12, TTC28, OPRL1, TMEM182, SLC22A11, TXLNG, WDR88, RAET1E, OS9, PAK1IP1, ARMC10, UPF3B, FAM170B, MRPS18A, TRIM48, DUSP18, MAP4K2, PDGFD, MUC5AC, USP17L19, DHRS7C, AIM2, TSFM, IFNK, MYO16, TSGA10IP, FBXL14, ASF1B

Column: 41467_2021_21081_MOESM5_ESM.xlsx-top_genes_fdr10_CBTTC_1MB-Unnamed_2
Caption: either downstream or upstream of genes and breakpoints occurring in the gene body (Fig. **2**)  Supplementary Data 2
Genes (369): ASNS, ZCWPW2, CLPP, BIRC7, IZUMO3, RAG1, SLC25A22, MARCHF9, SLC6A19, BFSP2, CCER1, AP5B1, PRDM12, POU4F2, DDX1, RAET1E, OR11H12, FBXO43, OR5H6, TMEM143, LRRC45, OR6F1, LRRC70, ZPBP, NAT10, EXOC8, KCTD1, OR5M1, CARS1, NRTN, ZSWIM2, KRTAP19-1, OR1G1, IDI2, MYO16, ADRB1, ARIH2, MYC, API5, POLR2K, SPAM1, TEX36, LTO1, PRR23D1, MYCN, RAD51AP2, CAMSAP1, RFC3, RNPS1, HACE1, TM4SF20, LIG4, TRIM48, DMRTA1, KRAS, AMER1, SKIC3, SOX3, PRCD, IRS2, NTHL1, CPSF6, LRRC69, TAPBPL, ZC3HAV1L, OR5H15, OR10A2, TMEM63B, GPX6, ARMCX6, MTMR8, ATP6V0A4, KIDINS220, CYLC1, ACTRT1, RNF224, SSUH2, TYW2, OR13C8, KAT5, ATAD5, MOGAT2, AMTN, TRIM55, SLCO5A1, B4GALNT3, CDC5L, CACTIN, CCDC28B, GCC1, TMEM114, SPA17, DEFB125, OR52E6, AGAP2, ACBD4, TXLNG, CSTF2T, OR1D5, UBAP2L, SLC26A7, UGT1A3, MAGEH1, SLC37A3, HPRT1, MAD2L1BP, CDK4, USP17L19, TMSB15B, OR4C16, ARFIP2, FOXR1, ZC3HAV1, TRIM15, QSER1, PIWIL2, PSMD14, GTF3C4, PMM2, KRTAP13-1, OR6C1, SMC6, NF1, OR14C36, TIPE3, ABHD13, NDUFB9, TARS2, KLHL38, CXCL10, NINJ2, PRDM6, EGFR, PACRG, POLR1E, OR8D2, FBXL14, NT5DC4, RBMXL2, LAX1, ARTN, TMA16, HEPACAM, PLSCR4, IL18R1, IFNK, ASB12, OR2T12, DRG2, SLC22A7, UGT1A7, UNC45B, ZKSCAN7, CMAS, ACOXL, PPIH, CASP5, NUP153, SLC67A2, KLHL9, QRFP, ALKBH7, MYB, PYGM, OR13F1, USP29, AHSP, BLZF1, SLC22A14, RNASEH2A, THEM6, TAF1L, PRDX5, TERT, OSGIN1, PIP4K2C, RHOXF2B, CSH1, MRPS18A, FEM1C, TRPM5, OVOL2, OR4A16, H3C14, HLA-DQB2, MAP4K2, FOXR2, OR4C45, TRAPPC9, MUC5AC, NUDT22, OR5K4, MPHOSPH6, OR6X1, PLAG1, TTC28, CD200R1, ATP8B2, DAP3, PCDHGB7, BANF1, H1-0, DHRS7C, ADAD1, LRRC37A, GNG3, OR4C6, PHF20L1, ASAP3, HOPX, PDCD5, PLCB3, RTL1, FGF6, TRERF1, SUN5, TCP11, TRIM77, RASGRP2, LRRC49, DDIAS, OR51E1, NUDT8, MAGEC2, IGLL5, CDKN2A, PAK1IP1, PANO1, OR56A3, H2AZ1, TSFM, UPF3B, OPRL1, CFAP206, OR10P1, TKT, TRIM24, SLC7A4, TMPRSS12, TAF4B, EFNA2, MIXL1, NSMCE2, OR6C74, SLC22A11, CT47A12, MLLT3, ADCK2, KIF5A, MET, PARPBP, PATE4, GPR101, ARHGAP18, MUC17, OR4D9, ACO1, SNX5, TBX10, AMELX, ROS1, ZNF461, RCOR2, GRXCR1, UGT1A1, HEXIM1, PPP1R14B, BOLL, PDGFD, CYRIA, RTKN, CYLC2, GRK4, CER1, NBAS, TRHR, GLT6D1, KRTAP25-1, TBXT, NDUFA9, RHBDD1, H2BC18, MAP3K11, WT1, DSG4, DNAI7, RAG2, SLC6A18, ARMC10, PATL2, RTN3, ERAS, NOP56, TSPAN31, GJA8, TMEM200B, AADACL3, SYT8, ATXN7L3B, GEN1, LHFPL7, HIPK2, ZDHHC16, DTX3, UGT1A8, PSMD4, MUC19, SCNM1, DNAJC7, DUSP18, RELA, LPCAT1, PRODH, HBS1L, OR10A7, ACSM5, PGM1, SPO11, SEC61G, ASXL1, CRACR2A, CNIH2, SCUBE2, WDR88, BEND2, ABCD3, MAGEE2, TSGA10IP, HYAL4, ASF1B, GTF3C2, BCOR, MAGEB6, LKAAEAR1, FAM170B, FBXO47, KRTAP13-2, DCTN2, SAG, ZNF572, PITRM1, SLC35A2, THAP6, TARS3, SYAP1, BRD4, TMX1, SCN5A, KIAA1549, ZFP42, ERCC6L, ZNF182, TMEM182, ZBTB8A, OS9, ZNF420, GFI1B, RAD21L1, TRAPPC2, HNRNPH2, OR5T2, NPBWR1, RNASEH2C, AIM2, LDHB, ZNF567, NOL7, NPIPB15, ENO1

Column: 41467_2021_21081_MOESM5_ESM.xlsx-enhancer_assoc_top_genes-Ensembl_Gene_ID
Caption: either downstream or upstream of genes and breakpoints occurring in the gene body (Fig. **2**)  Supplementary Data 2
Genes (101): TMEM143, ZCWPW2, RAG1, DHRS7C, MUC5AC, OVOL2, MAGEH1, TARS2, SYT8, CER1, SCN5A, TAPBPL, GJA8, ENO1, POLR2K, MET, NT5DC4, QRFP, AGAP2, DUSP18, OR5H15, MOGAT2, MUC17, TMEM182, SLC22A7, TAF4B, THEM6, UPF3B, LTO1, DCTN2, OR1G1, CYLC1, TERT, PHF20L1, SLCO5A1, SPA17, PDCD5, OR1D5, PDGFD, NRTN, TBX10, MYCN, TSPAN31, DMRTA1, TIPE3, EFNA2, SLC25A22, SLC6A18, ASNS, SMC6, MPHOSPH6, OS9, ERCC6L, SYAP1, SLC35A2, DTX3, PACRG, RNF224, OR52E6, OR8D2, NAT10, NPIPB15, OR6X1, TSGA10IP, RCOR2, DNAI7, BIRC7, MYO16, MARCHF9, HIPK2, UGT1A1, AP5B1, MAGEE2, PPIH, PCDHGB7, ZNF461, ZNF567, NUDT8, MYC, LHFPL7, PRDX5, OR5T2, GNG3, LRRC45, OR5M1, CDK4, RAD21L1, PITRM1, IZUMO3, DDIAS, PIWIL2, CAMSAP1, QSER1, FGF6, PRCD, ZNF420, TSFM, PIP4K2C, CRACR2A, HOPX, OR5K4

Column: 41467_2021_21081_MOESM5_ESM.xlsx-enhancer_assoc_top_genes-Gene_symbol
Caption: either downstream or upstream of genes and breakpoints occurring in the gene body (Fig. **2**)  Supplementary Data 2
Genes (101): NAT10, OR5H15, DNAI7, PRDX5, SCN5A, TARS2, HOPX, ZNF461, QRFP, OR52E6, CDK4, ASNS, NUDT8, TMEM182, OR5M1, PDGFD, ZNF567, GNG3, POLR2K, UPF3B, NPIPB15, HIPK2, RAD21L1, SCNM1, MET, SLC25A22, CER1, MUC17, OR5K4, MUC5AC, TAF4B, DUSP18, FGF6, PRCD, MPHOSPH6, AGAP2, MAGEH1, IZUMO3, SLCO5A1, GJA8, DCTN2, SLC22A7, PPIH, SYT8, SPA17, ZNF420, PCDHGB7, SMC6, DMRTA1, BIRC7, MYC, PHF20L1, MYCN, TSPAN31, RCOR2, RAG1, EFNA2, TBX10, OR1G1, OS9, MOGAT2, RNF224, CYLC1, NRTN, TSGA10IP, TERT, NT5DC4, CRACR2A, PITRM1, TSFM, ERCC6L, DTX3, ZCWPW2, MAGEE2, PIP4K2C, DDIAS, OR6X1, LTO1, LHFPL7, PIWIL2, TIPE3, DHRS7C, PDCD5, CAMSAP1, THEM6, UGT1A1, SLC6A18, OVOL2, SYAP1, TAPBPL, QSER1, SLC35A2, OR5T2, LRRC45, AP5B1, OR8D2, ENO1, OR1D5, TMEM143, PACRG, MYO16

Column: 41467_2021_21081_MOESM10_ESM.xlsx-top_genes_FDR05-Unnamed_0
Caption: We found thousands of gene expression correlates of overall SSV burden levels (Fig. **7**)  Supplementary Data 7
Genes (2298): MAGOHB, SRPRB, PLG, EHF, GTF2H1, DHTKD1, ALMS1, KLHL3, SLC12A1, STYX, DDX52, POLR1C, KIF11, TAF1A, REEP2, TFB2M, ZBTB47, RAD18, ACTN2, H4C15, CD200, ZNF525, CFAP44, FAM229A, SNX1, NTM, PSMA6, SHMT2, FASTKD5, NWD1, SAMD9, GRHPR, MOB3A, SLC27A1, CYP27A1, TMEM25, PTRH2, NCAPD2, FAM3A, DDX39A, FXYD1, ARHGAP31, ARPIN, GLUL, ADD3, ILF2, HSPA4, GOPC, PEX1, CHP1, ATP1B2, ESX1, FBXO44, DNAAF5, DELE1, XKR9, E2F6, PPHLN1, ZNF319, MAP3K7, ZNF92, HYI, SLC25A11, POLR3F, SIRPA, LRTM3, BRCA2, PINLYP, JAG1, H3C7, HVCN1, LARP1B, CYFIP2, SLC25A14, HSD17B4, RPA3, STXBP5L, ADGRB2, PRMT5, TYW5, LMAN1, TIMM8A, TAF1D, BAIAP2, ZNF207, KIN, ADCY6, ZNF230, CARM1, PPIF, HYAL3, MMP28, LRRC59, ACYP1, ZC3H11B, CALCOCO1, HPRT1, ZNF140, ASTN2, ARHGDIA, TNPO1, CEP76, RELA, CYP2A7, S1PR1, ZCCHC8, BRCC3, OR8B12, PDIK1L, TXLNG, GORAB, RPL36A-HNRNPH2, DCAF17, RAPGEF3, P4HA1, PDLIM2, CEP55, LHX2, PLCH2, ZFAND1, PIGZ, TSTD1, OPTN, SBNO1, HSP90B1, MT1M, TRMT11, CHD5, VMA21, ASCC3, TYW1, MED11, RPGR, ZGRF1, DDIT4L, STEAP1, NUSAP1, PLEC, SIRT2, INTS7, MRPL51, ARMCX1, GPHRB, COX4I1, POC1A, NOP56, HNRNPC, F3, CAT, GMPS, RSL24D1, ZNF572, MAST4, MYOT, ATG2A, THAP9, FNIP1, POMGNT2, IQCB1, OBP2A, PLXNB3, PDIA6, TROAP, SAP30, PPP1R2, TBX15, ZNF492, CCDC134, PPIL4, PRDX4, DNAJC2, L1CAM, TRIP12, PDS5A, PGAM5, SMN2, TRIM62, ARMCX5, TMF1, DEPDC1B, ALG8, GNPDA2, DENND2A, CCM2L, DHRS7B, TMEM160, EPN2, MELK, CHST15, PARPBP, NAA15, METTL24, RANBP3, ZFHX4, KLHL26, GSTM2, WFS1, SOX15, WDR86, KDM3B, CLSPN, ZBTB11, GDPD2, MED17, FCSK, RAD1, DHX9, RBM26, SERPINA7, COPA, YRDC, CNOT10, TRIM32, CERS6, PLK4, ARG1, TADA2B, HEXB, MED29, SCYL3, PTPRM, MTFR2, RARS2, CHL1, CTNNBIP1, NXNL2, ZNF85, TIFA, ZNF551, SPAM1, SNRPG, DDX20, AFG3L2, TTC27, NGDN, ATF4, ATP7A, TMOD2, UBA2, ZNF737, MRPS28, TMEM163, RHOB, SMC2, CBX2, SSTR5, RARS1, MORF4L2, PEBP4, ETAA1, ENHO, PIR, SH3D19, POLH, CCT3, EIF2AK3, POLR3G, CLEC16A, MSRA, NOL11, ZNF121, NACC2, BLOC1S5, B3GNT7, CDC40, EPRS1, ATP8A2, ASAP3, PRIM2, CENPN, JAKMIP2, LLPH, GTF2H3, ORC1, ROCK2, LYPLA1, TBK1, MED8, UBE2E2, LGI4, MAD2L1BP, DHX8, CES2, PTOV1, NRAS, DPM1, ZNF600, QPRT, LAMP3, NICN1, SDC1, LMNB2, GGPS1, TSR3, ZNF256, COPS2, BOP1, NME2, DDX49, MAGED4B, RASGRP2, PIWIL2, PSMD1, EFTUD2, ZNF888, LIAS, RPN2, COA7, ZSWIM5, TCEA2, SELENBP1, HMGXB4, ZNF202, TBC1D23, DPY19L3, PINK1, MRPS17, LRRC75B, HTR3D, PWWP2B, TANK, PI4K2B, ZNF428, TMEM161B, CCDC15, DAO, SLC14A1, MARCHF3, CAPN2, FAM110C, STAG1, CUX1, U2SURP, BLZF1, CPNE6, ZNF90, ITGB3BP, EIF4H, SSX1, SLC39A1, LSG1, TSHR, CWC22, BRCA1, NDFIP1, AURKB, TECPR2, ATAD2, TCP1, ALDH7A1, EIF2S2, TOP3A, CHAD, IPMK, ZNF605, ZNF841, CASP7, TMED2, TTC36, MOCS3, CERK, WWOX, KIF15, NHLRC4, MMP23B, SENP1, UBAP1, METRN, NPPC, PMS1, CUEDC2, DNAJC14, POLQ, RPP25L, ST6GALNAC1, POPDC2, TRMT2A, NPRL3, HSPA9, SH3GLB2, RYR1, RAB4A, PRC1, ENTREP2, MZT1, MLLT11, NR1I3, CHST8, SRSF10, COIL, RPAP2, TXNL1, EXOC6B, PTGDS, BUD31, PSMB10, IL7, RNPS1, PTTG1, ZNF84, TTF1, PLPP4, GRIA1, PIP4K2A, ZNF670, MCMBP, UTP18, CHST11, GTSE1, RASA2, ZNF480, SERP2, MTERF1, RTCA, NSUN7, BAALC, PSMD14, ZNF836, MTHFD2, CMTM5, WDR35, ZXDB, EPB41L4A, CAPN1, KAZN, SOX17, TCERG1, CHKB, SPECC1L, S100B, SLC1A5, OR6A2, SLC24A4, TARS1, KNSTRN, SLC28A1, AMER2, PUDP, HECW1, POMC, ACYP2, GMNC, FIGNL1, NEMP1, PIK3CA, CENPE, HMMR, JAG2, SLC48A1, TBC1D17, UNC13B, SSUH2, MPLKIP, MMGT1, CBX3, DCLRE1C, PLAAT3, COPB1, LYPD8, MRTO4, PHF5A, MSRB2, E2F5, EEF1B2, SLC30A2, CPAMD8, DSN1, KIF20A, ZNF773, SLC25A32, MYOM1, APCDD1, TCEANC2, SNX25, SLC22A17, TGS1, ATF7IP2, SYTL5, CHRNA5, ASAH1, TGDS, CYP7B1, NMNAT3, PDLIM4, EIF2AK1, PLPP5, SSBP1, MED10, JRKL, PI16, NOL8, TAF9, ADARB2, MCTS1, ATP6V0A4, MED23, POP1, ADRB2, SLC35A3, DCLRE1B, H2AC15, TP53RK, ZNF626, GPATCH4, ALYREF, EZH2, USP36, CHEK2, ACADL, RNF139, FDXACB1, SBF2, LFNG, PCGF1, TJP2, MMP25, ZHX2, EPDR1, RRN3, MYZAP, CDC5L, SETX, POLR1H, GALNT10, FASTKD2, MTUS2, NDUFB10, PARP16, PYGM, TAF13, GABARAP, MIER1, DNM1L, ERCC6L, ZNF43, ELL3, CACYBP, KIF2C, ZNF66, MON1B, DHRS3, MOB4, NAT10, RHPN1, PTPRJ, ZNF416, ALDH4A1, GOLPH3, PMPCA, CCDC85A, GOLGA8T, MFSD11, TTC4, ISG20L2, ZNF700, ABCD1, MEGF10, HEATR1, YARS2, ATAD5, CIP2A, STAMBPL1, CKAP2, MECOM, UBXN8, MVD, PFDN4, PITPNA, DHX35, ZNF575, RPL39, TMEM256, GNL2, JAZF1, COMT, MT1F, SUPV3L1, ATXN7L2, MRPS35, LRRC4, NAA25, ITCH, OR8K1, MGAT2, RMND5B, DDX27, ZKSCAN4, MARK4, VWA5B1, RGCC, IFT56, NEIL1, CAMK2G, ARSA, SOX10, CLDN1, LIG4, TBC1D9B, FANCI, IGSF9B, DUSP15, SALL2, SARS1, GRPEL1, UBE2Q2, CD160, MRGBP, CRADD, DMAC2L, MECR, CYB5R2, SULT1A1, ZNF845, HSPE1, SLC29A2, FBXO43, HAO2, NHERF1, ZNF184, ADM2, PRPF40A, TP53I3, BHLHA15, CCDC59, COPS3, RYR3, AR, ODF2L, KLHL15, TAF12, MYNN, PDK1, KCNC3, VPS33A, PACS2, SKA1, MOB3B, GPD1L, CCDC77, ZNF569, RPL7L1, MCM7, H4C7, CENPU, SLC2A1, NKRF, CCDC138, RIF1, SNW1, FEN1, TBX1, CLMN, DFFB, EPB41L3, SEC14L6, RMND5A, CCDC190, CLDN11, AIFM3, LLGL1, TEX10, EOGT, SUZ12, SSPN, TNS3, ZNF655, PCDHB9, DENND10, THOC2, ZMYM5, SLC6A13, PELI1, NUDCD1, SLC25A18, CLPTM1, LIMS2, DHX15, SLC12A4, EPC2, FUBP1, DDX55, PPIP5K2, SORL1, IARS2, WDR36, ZNF490, CENPF, RANGRF, ASIC1, SEPTIN9, BBS7, TYMS, UBXN10, NBPF6, CSTF2, AKR1E2, PANX1, RLBP1, ABCE1, PITX1, SNX16, DDIAS, BMS1, KBTBD2, H2BC17, ELP2, ZRANB3, NDUFS7, KPNA2, PALB2, ZNF616, RPGRIP1L, ATXN1, SEC22A, NAB2, ZNF3, ABHD4, USP16, EXOSC8, CSDC2, MEP1B, KIAA2012, MTO1, THOC6, CDCA3, NKD1, POSTN, UPRT, PSMA7, TAF4B, DBF4, RASSF2, RHEBL1, NOTUM, POLR2J2, TOMM22, ZDHHC4, AMMECR1L, SPATS2, BMP10, PSMC3IP, TRIB3, TMCC1, PGAM2, MCM3, RFC4, FBXW4, PAGE5, SLC22A3, BCAR1, GRAMD1C, SUMO2, SUPT20H, ZFP82, ACP1, RPS6KA5, EIF1AD, ZSWIM3, PHLDB1, PPIH, SPG7, LYG1, LRIT3, NHSL3, WDR5B, SPAG5, STARD3, ACSM5, AIMP2, ALAD, LYPD5, EVI5L, SKA3, SLAIN2, RSL1D1, ZNF491, ZNF829, UTP20, RND1, PSMA5, NFXL1, FAM186B, PCDHGC4, ST7L, ZNF195, RNF169, ZNF385A, FAM91A1, ATP13A4, PIBF1, WDFY3, XPO1, ZNF791, NAA16, ACTR5, RILPL1, MTIF2, ANKRD55, CEP162, HOXC10, UXS1, SYCE1L, KCNMB3, ZNF682, PLEKHG3, SLC35E1, ZNF76, WDR75, ALKBH1, EIF2B1, DAB2IP, CYP3A7-CYP3A51P, PCDHB5, GNL3L, SLC66A2, SLC43A2, UBALD1, MARVELD3, MRPL9, PSMA1, GNAI3, PMAIP1, KLHL33, PHIP, ZNF816, KNTC1, CENPA, YAE1, AMZ2, POC5, MRPS10, CISD2, H3C2, CST3, PLLP, CAMK1D, ENTREP1, PERP, PAQR6, MARVELD2, ASRGL1, KRR1, MGLL, WWC1, HAUS8, SLC16A14, MYO5C, TMEM237, TRAK1, CCNB2, PACC1, ZNF304, BIRC6, ANTKMT, ZFYVE21, STK32A, NVL, GNA12, PAGE2B, ZNF516, ZMYND11, DONSON, TNFRSF13C, SHE, ANAPC1, INTS4, TEX30, CHMP1A, DDX56, TAF1, HRH1, AKR1C3, GCOM1, ESCO1, OLFML1, KLF8, MASTL, NUS1, LDHD, SDCBP2, DNAJC9, CNOT11, PRIM1, ZBTB16, CYP4B1, MPL, MINK1, RBMX2, CRISPLD2, GET4, GBX1, CREB3L4, RUBCN, NTN4, MRPL42, EGF, MAK16, LRP1, FA2H, HSPA14, TMEM132D, SULT1C4, DNTTIP2, GNAO1, SSR4, MOSPD1, MLLT6, SRP72, CD19, POLR2L, HSPD1, ZNF14, TIGD6, UBE2J2, RNF216, ZNF215, ZNF77, TOX2, SNRNP48, DUSP22, MIS18A, EPM2A, GPR27, ACOX3, GAB1, NANP, FBXO27, TPRKB, PPARA, SMG8, DGKA, WDR33, BTAF1, GTPBP10, GALT, DTHD1, R3HCC1L, CHAC2, ABHD17A, PPP1R12B, FAAP24, MTBP, DLGAP5, SHCBP1, WDR19, CNTLN, DNAJC1, INVS, UBE2W, SLF1, SLX4IP, SMCR8, PCED1A, AK3, IKBIP, CDCA5, GCLC, PEX13, CCNA2, CENPL, ADD1, FOXM1, SACS, DDX50, WDR89, LRRC58, CEP57L1, DHRS1, FARSB, CPSF3, GPR179, TLX1, TOPBP1, ZNF639, URB2, CCT6A, ZNF786, UBXN6, UAP1, EIF2B2, ASPM, RUMY3, LGALS1, LBX1, GAS2L3, NSUN3, NDST1, SERINC5, ADAMTSL4, UBAP2L, FRMPD3, TNFRSF21, PLEKHA2, COL5A2, SH3BGRL2, CDK1, ZNF843, TMX3, TPP2, TGFA, NMNAT2, DEF8, SLC24A3, CHCHD2, RRM2, RAD51C, CSMD1, SLC25A51, CDT1, RBM12, RRP1B, ZNF530, RACGAP1, ITSN1, DOCK9, PRODH, PPP2R3C, LYPLA2, MIF4GD, KIF23, TMEM108, CNIH4, ZBED8L, TIPIN, AJAP1, SIDT2, METTL2B, CCNB1IP1, VCPKMT, CRYL1, PDIA4, LSR, CSPP1, NCAPG2, CADM4, SSBP4, PSPH, USP43, UTP25, BCAS2, PUS10, SLC26A9, TRPM7, MAP3K5, B3GAT2, VRK1, FAM216A, ZNF93, SLC1A1, GRK7, MYO3A, PLSCR4, ADD2, AP4E1, ZMYM6, FANCF, ALDH6A1, ZNF827, GPATCH11, TNFRSF18, ODAD1, INPP5K, ZBTB4, NFASC, ZNF566, RASSF4, GAB2, ABCA3, TMEM182, PGBD4, EDN1, CDC45, ZNF805, HDAC2, CACNA1D, MALT1, ATP1A2, KIAA1586, VLDLR, AMMECR1, CDC25C, SLC20A1, GALNT4, DHRS2, VAT1L, SMURF2, HIF3A, ZCCHC24, FBP2, RPL9, KLHL36, LYST, FNDC5, SYNDIG1, CCT4, TOM1L2, TMCC3, PCSK1N, MEX3C, SLC6A20, PRKDC, RRP36, ERBB3, CERS4, TMT1A, SLC36A4, RPEL1, NME1, KPNB1, CCT8, ACADS, ZNF766, RAMP2, ZMYM1, WDHD1, RAB4B, CCNB1, WDR76, RBMY1E, HAUS3, TRAPPC6A, GASK1A, CYB5D2, UCHL5, CYBA, ANKRD26, ZMYND19, WIPF2, EPB41L1, HJURP, CLSTN2, NES, LIN9, KLF15, RETSAT, UHMK1, EXO1, PCID2, PURG, SLC6A1, YWHAG, GNAI2, YIPF4, DARS2, FANCD2, ERICH2, PMS2, HS2ST1, GLTP, RLIM, YKT6, HDGF, RCOR2, SLC30A7, BAG2, KANK1, LCN10, NDC80, BBS10, ZBTB39, MYH14, LRRC4B, GPSM1, SLC30A5, PRPF4, NDRG2, TMX2, OR5M11, DSCC1, EIF2A, ITPRIPL1, ASNS, FAM76B, ATP10B, OLFM2, H1-5, CCT2, EIF3B, NXT1, NUP155, LHPP, ADAMTS2, ZNF148, HSD17B14, MMADHC, SCRN2, RNFT1, RAB39A, ANK3, GPR162, RABAC1, OSBPL2, NOP58, KIF20B, TFEB, GAL3ST1, RRH, NDUFAF7, COX19, PPP1R13L, NLGN2, TRPC6, FAM111B, MRTFA, LRRC70, TMEM69, NOM1, EHD3, TMPRSS5, PPP1R16B, GSTO2, UQCRH, ZBTB33, VANGL2, KIF4B, THSD4, TATDN1, EBF3, DTWD1, NDC1, PDCD5, EMC10, DSCAM, CEP95, AUNIP, UFM1, SCML2, STIM1, RP9, ADAT2, ZNF830, HSP90AB1, SRGAP2B, ADNP2, RHNO1, MEI4, STT3A, BUB1, OR2M3, GSG1L, TMC2, MYSM1, ETV3, ZNF695, VSTM4, ESPL1, DUSP11, RANBP1, CCNF, TNPO3, METTL21C, CENPP, CDK4, NARS1, HPD, CISH, ZNF770, ZKSCAN5, ZCCHC4, ULK2, KIF7, ZSCAN22, NUDT15, PAGE2, PECR, OPCML, TST, DENR, PRRC2C, DNAJC15, TMEM61, NAA60, LY6K, WDR12, ANKFY1, PIP4K2C, EXOSC2, GPHRA, CNPY2, RPF1, ALG6, ZW10, USP54, CTAG1A, SLBP, PSMA4, YY2, VTI1B, HELZ2, RPL36A, MEGF11, TIPRL, MDM2, PLEKHB1, TMEM68, IDNK, WWP2, PSD4, UPF3B, EPHX1, CACNA1H, PCP4, GNG7, IL13RA2, SUMO1, GIPC1, MEX3A, KIF1C, CLDND2, SUCO, POLR1A, IRAK1BP1, ZFAND2A, PLK1, CCSER2, EXD2, TPSG1, SP2, NET1, NR2C2, ABHD11, CYP4F12, SAXO6, ZNF281, MUC12, ZNF618, EMILIN3, AGFG2, ZBTB35, EIF2B3, BTD, MLNR, CDC20, CYP27C1, FAT4, CSTF1, PSMA3, RNMT, MAGOH, SMAD4, HDAC5, BAZ1A, LPP, PLEKHA6, ECHDC2, FANCB, SP3, HMBOX1, ZBED3, ERICH5, SPC24, BAZ1B, ICE1, SMC6, MMS22L, TMEM134, ITGB4, FKBP8, TWIST1, PRAP1, GSC, ZNF354B, KLHL20, ZNF641, PSMG1, M6PR, CPSF6, BOD1, UTP14A, LDB1, OGFRL1, HIPK2, KLHL32, CLCN5, BIRC5, RBAK, PRP4K, P4HB, FKBP7, RECQL, ZNF669, RBM12B, TMEM70, ABCB7, MASP2, GPR174, MNS1, LGR4, ATR, CYP27B1, METTL4, FHIT, NOL10, FAM124A, TK2, PKD1L1, CDKN3, HRH4, WDR62, ADCK5, VCPIP1, MSRB1, RANBP2, TMX1, MTRF1, LGI1, SEC31A, ARAP3, CDC42BPB, BRINP1, GBE1, NUP107, DDIT3, MFGE8, POLR1E, XAGE1A, THOC1, TAF7L, ZUP1, NTRK3, KDELR3, PPARG, TEX12, SLC30A10, DEPDC1, SMCHD1, PDE6D, DDX18, NIPAL3, CDK2, CALU, AKR1C2, HNRNPA1L2, NT5C1A, TMEM126A, ZNF726, SUFU, TAAR1, GRIA4, RAB33B, ZNF567, MICB, ITM2C, MKNK1, RIOK1, ABCC2, PSMB4, PSMC6, ZCCHC9, FLVCR1, BLOC1S1, HMGB2, PABPC1L2B, NCAPH, EIF4E3, TRMT10C, CACNG4, RPAP3, XRN1, SNRNP40, OR2B2, ADGRL1, CITED4, DDX53, MYRIP, EIF3M, SEC61G, E2F7, EFNB3, PWWP2A, SMARCAD1, XYLB, KDM4A, SAAL1, GOSR1, NT5C3A, NAV1, SLC30A6, CDCA2, SRFBP1, INHBE, PAWR, COMP, SFR1, REPS2, ARRDC3, UBN2, RPF2, ZFP69B, GINS1, CEBPZ, DDX21, NCAPG, MARCHF7, RAD54L, PTPN23, TUBE1, CTSF, GOLGA5, RALGAPB, PLIN5, ZNF280C, TMEM39A, ZDHHC3, CLP1, ELMOD2, FERMT1, MED16, ZNF182, SLMAP, GLMN, ZNF560, SMC4, ARL9, WDR4, ZNF709, CYP46A1, LRRC40, ALPK3, SLC71A1, POU2AF3, CSNK1G1, GEN1, RAD51, ZNF543, ABHD13, LRIF1, TICRR, TFRC, KIF4A, BCKDHB, POLR3C, MTCP1, UGCG, TLX2, PPP1R14B, TNFSF12, HEXIM1, SUV39H2, FBXL17, GBGT1, RRBP1, FRAT2, NEBL, CMSS1, SORBS3, CKS2, UBE2T, CUL3, GATAD1, CYP4F2, FAF1, ANKRD49, TMPO, ITGB1BP2, CSNK2A3, SACK1G, CHEK1, DDX46, GAR1, OXSM, ZNF550, PARP8, TRPM3, CENPK, CDYL2, NKAIN3, UBE3C, RBMX, GCGR, PAQR7, SLC38A6, SPIN2A, NDUFA13, RPLP0, PAPOLA, ARL6, CMTM4, NKX3-2, SMG5, E2F8, ZNF410, MCM10, ZNF681, LTN1, ORC6, UBE2G1, USP1, HARS2, MTMR2, GTPBP4, MKI67, SIGMAR1, HNRNPL, SLC35B3, HAUS2, MGMT, LARP4, NRN1, CHTOP, KCNAB1, CUL4B, RFWD3, RAN, GATA5, XRN2, CCP110, MITD1, ZNF417, SUSD4, XRCC6, THNSL2, CKAP2L, RASIP1, NLRX1, RRP15, MUSTN1, DENND2B, N4BP2, SRPK3, FANCM, GNL3, IRAG1, UTP15, ANKRD61, DNAJB12, ABAT, PPP2R2B, OBI1, INO80D, ALS2CL, RUMY4, MCM6, PSMC1, ZNF675, ZNF701, ZBTB24, CENPH, SCN4B, RASA1, MAF, PAMR1, ZNF557, ZNF614, IFT70A, DOCK6, AK6, DRG1, IQGAP2, MCM8, KANSL2, CSE1L, HELB, FBXO39, IL11RA, PDE11A, SPACA6, ATL2, ATG4A, TFG, KSR1, CDKL4, ARHGAP27, PKP2, CHAC1, TNFAIP6, ZC3H8, ZNF761, CHRNA9, LSM5, TMEM131, ZBTB26, PRAM1, TMEM219, CHD1, RGPD3, CEP295, DGKG, EMC8, TTC32, RAB10, MTA2, RANBP9, UTP4, CDC25A, TBX5, LIMK1, WDR43, NLRP1, KIF14, SASS6, SDR39U1, NOC3L, EXOSC9, HIP1R, E2F2, PBDC1, TERT, OIP5, BTF3L4, PAXIP1, MTMR7, ERCC8, KTI12, ZNF467, SLC10A5, SNRPE, ERMP1, FHIP2A, SCX, NTNG2, SEMA6D, SNRPB2, DCAF5, RRAD, HUS1, LSM11, CEP63, FADD, JMJD7, RDH14, TBCA, TMEM87B, FKBP14, IARS1, CAPSL, WDR3, ZFAND4, UBE2C, RBM34, TMEM178A, MAN1C1, ALDH2, IQCC, RPP40, PLAGL1, LCAT, ZNF580, SET, TOB2, SEC22B, WDR11, BUB1B, LRRN2, CCDC160, NDUFA3, KCND1, P2RX5, GTF3C3, GLRX2, TMOD1, MED1, NDUFA9, SNRPN, CDC6, TMEM8B, PPID, PSME3IP1, REEP5, ZNF2, SLC4A7, GEMIN6, ACAA1, ZNRF2, RHOBTB2, BLOC1S6, SLC27A4, LRPPRC, TMC5, TDP1, SYNCRIP, SLC35E4, GSTM5, KDM3A, FAF2, LMCD1, CHAF1B, HSPH1, MEGF8, EME1, GNPNAT1, ZNF284, SFRP4, ABHD3, ADAM17, MAMDC4, ZNF239, PACS1, USPL1, GANAB, GUF1, TNR, ATP6V1E2, PACRGL, ZFR2, CCDC28B, WBP1L, MOCS1, ETFB, FOXO4, ITGA6, HEATR5B, FBXO48, SMS, KIF18A, NEK2, NR2C2AP, OTUD7A, MARS2, SRR, IL17RD, TRIM48, SNN, RPS6KA2, BAG1, ST6GALNAC2, SSTR1, NME7, PYCR1, AMT, CKS1B, GSTM3, GPN1, POLE2, PUM3, PARS2, FASTKD3, DGKD, PIK3C2B, CPLANE2, TENM2, ADAP1, BOLL, TAF5, GRIK5, ZNF451, FAM221A, POLA2, POLR2C, GSDMC, SNX33, PPP1R1A, MRAS, NAALADL1, PCNA, EIF2S3, ULK4, TMEM94, SMC1B, KIF13A, MDGA2, MPHOSPH10, DIAPH3, MRPL30, MRFAP1, NUP85, SLC22A15, GPR153, TIGD1, ANXA2R, TRAIP, KDM4D, PBLD, WARS2, APOD, SESTD1, PLEKHG1, SORCS3, KCNH6, CCT5, PODXL2, HAX1, SYNPO2, DDI2, RBM4, RGS11, HSD17B12, APLNR, CDCA8, HES3, ARPC1A, TBC1D14, POLR2D, RPP14, LPAR4, CSF3R, TRIM4, PRR11, CDK7, POLR2K, ODC1, ZBTB2, RAB1A, RAB6A, MAP7D1, WSCD1, XKR4, LTV1, PSME4, OR2A7, SFT2D3, TPX2, VPS53, AKTIP, SPSB2, NUP205, ASNSD1, PALD1, MYLK, FAM181B, PGBD1, XPO4, DMRTC1, ZBTB6, PLEKHD1, ZNF273, RBM48, PCDH18, NOP2, FRY, ZBED4, TRAPPC9, MARCHF2, AARD, ZNF317, HDHD2, CDH3, COL20A1, TOP2A, PCDH15, SCNN1A, DNA2, POLR2B, WFDC2, PLAA, CEBPG, NDN, TRIP13, USP46, VIPR2, NKAIN4, CD70, CLSTN1, TXNRD1, PUS7L, IGSF1, GOT2, RTKN, RBP1, H2BC5, PABPC4L, FASTKD4, HOXD9, ARHGAP11A, KHDC4, YARS1, OTUD3, ENDOU, SCNN1B, ALAS1, GORASP1, TEX2, ACOT7, DGUOK, GARS1, GPR17, MED12L, RAE1, LYL1, ARL5B, PMM2, ZNF486, MPRIP, MRPL50, RAB11B, XRCC2, ATP11C, NPW, WARS1, CDADC1, HDAC7, TDO2, ANXA3, TMEM243, SNRPD1, POLD3, FBXO5, CLGN, TP73, ZNF558, SUPT16H, TMEM129, CACNA1I, ATP10A, RAD51AP1, CASP8AP2, RINT1, SHISA4, AMER1, ALKBH8, PTPRE, CCNJL, POLA1, ZNF506, PRPF3, MYO15B, SYT9, H2AP, COQ10B, RNF141, ARHGEF5, CDK5, IPPK, ACKR2, XPOT, GDPD5, MGAT5, PPP4R3B, ZNF527, PHACTR2, MSH6, SLC35D1, RCC1, RAB6B, SEMA3B, TTI1, OR10H2, UQCRHL, ZWILCH, POLE3, SLC44A2, JUP, HMGN4, PABPC1L2A, MMP24OS, TPGS1, DTL, CDKN2C, RBM8A, ATOH8, LTC4S, SPTBN1, ASB13, GPD1, TXLNA, SACK1D, ZNF362, ZNF547, CNTRL, EPHX3, CRAT, SMC3, PAIP1, CPEB4, GFM2, CDKN2A, CCDC18, DCAF13, FOXJ3, AKNAD1, NUF2, BRIX1, ZNF648, H2AC11, ZNF549, SUPT3H, ENTR1, PUS7, NBPF4, BCAS1, PPP1R13B, DPH2, WRAP73, RUMY2, PHOSPHO2, PLEKHA7, RBBP5, MARS1, NAP1L2, WDR18, ESCO2, SLC7A8, SLC9A3, FKRP, STX7, COL9A2, PTDSS2, NUP160, ECEL1, PSMG3, GLE1, ZIC3, PADI2, CHADL, MRPS30, ZNF644, DMRTC1B, MGME1, DCPH1, SSB, BORA, GPR52, PIGW, CELF2, MAOA, TRNT1, EFNA3, PCDH7, INTS2, PES1, MAP7, ABHD14A, KAT5, MND1, ORMDL1, PHF21A, CENPI, LIN54, EFCAB7, AVL9, LYAR, SMOC1, WTAP, FRMD5, ARNT2, ASB7, ZNF300, TALDO1, RYK, SNX22, RHOU, DAP3, LIPT1, LIX1L, NONO, KLF2, YME1L1, YTHDF2, PLEKHH1, QSOX2, CHD3, ZNF367, XPNPEP3, GRIK1, RNGTT, H2BC15, EXTL2, NPTXR, STX8, RRM1, ESF1, RAI2, OR8A1, SGPP2, MTX3, ALOX12B, SLC41A3, ZNF234, GHRH, AQP5, KLHDC9, TIMCC, POLR1F, BZW2, SNX21, POGLUT3, DDX47, CLIP2, KLHL41, OSGEPL1, MFN1, LRRC69, STIL, CYP4F3, AKR1C1, LARS1, MTREX, GPC4, CAB39L, KCNJ14, SNRNP35, TMEM53, ACAA2, RNASEH2B, CHM, RCAN3, ABCB1, COPG1, MYBL2, SLC25A23, AFG2A, PBK, RNASEH1, KCNIP4, TPCN1, HSPA2, CNTN2, BRIP1, AHCYL1, MVB12B, SDE2, TRAPPC1, PBX3, SPOCK2, REV1, DMKN, CFAP97, PNKD, ZNF146, SLC27A5, CACNA1A, NT5DC2, FASTKD1, POC1B-GALNT4, NUP153, CEP192, CCDC187, METTL18, MAD2L1, ECT2, LPCAT2, TULP3, ADSS2, ZNF473, USF2, CDCA4, ZNF468, KIAA1755, COTL1, NIFK, SSRP1, ORC2, PSMD12, IMPDH1, SPMAP2L, SRSF7, RPL36, DNAJC16, MAZ, ANGPTL6, ARHGEF39, RMND1, CDC14C, FBH1, RFC3, NAT9, XPO5, BNIP3L, PAK1IP1, TNS2, TMEM229B, GMPR, SLC15A2, DNAJC10, MYO16, KY, IBSP, TMEM167B, SDAD1, NAA20, LRR1, TTK, SCUBE2, ZFP92, TAF1L, TTC21B, SLC39A7, SH2D5, ULBP1, MTFR1, ZNF891, NEIL3, NFE2, VCAN, ZFP36L1, AURKA, ZFP37, RND2, TERF2, STIP1, CRABP2, IQGAP3, AMOT, KIAA0586, TRIAP1, DPP10, HTR4, ACSF2, GOLM2, RMDN3, MMP11, ANAPC7, LINS1, LCN12, CDKAL1, SNTA1, EDN2, EIF2S1
